Paper: PMC6072440
Gene lists read by software from the paper's tables and supplementary files (Rummagene). Names were converted to human gene symbols, whatever the organism studied; row order is not kept.

Column: elife-35471-supp10.docx-0-Gene
Caption: overlap a significant eQTL. Blue circles: strong pQTLs that do not overlap an eQTL (**Supplementary file 10**)  Strong pQTLs without eQTL.(1) Positive values indicate higher expression in RM compared to BY
Genes (7): CD5, SERINC5, GPD1, TRIM21, NR1I4, GCN1, TAX1BP3
